Paper: PMC11845619
Gene lists read by software from the paper's tables and supplementary files (Rummagene). Names were converted to human gene symbols, whatever the organism studied; row order is not kept.

Column: 41419_2025_7451_MOESM1_ESM.docx-1-Antibodies
Genes (5): BAP1, CTCF, NRF1, OGT, RHOJ
